Paper: PMC12764032
Source: Rummagene, which extracts columns of genes from supplementary tables. Genes are given as human symbols even where the study used another organism, and not in the table's order.

Column: 12944_2025_2773_MOESM2_ESM.xlsx-Table_S1-Cholesterol_metabolism_genes_downloaded_from_KEGG_PATHWAY
Genes (51): ABCA1, ABCB11, ABCG5, ABCG8, ANGPTL3, ANGPTL4, ANGPTL8, APOA1, APOA2, APOA4, APOB, APOC1, APOC2, APOC3, APOE, APOH, CD36, CETP, CIDEB, CYP27A1, CYP7A1, LCAT, LDLR, LDLRAP1, LIPA, LIPC, LIPG, LPA, LPL, LRP1, LRP2, LRPAP1, MYLIP, NCEH1, NPC1, NPC2, OSBPL5, PCSK9, PLTP, SCARB1, SOAT1, SOAT2, SORT1, STAR, STARD3, TSPO, VAPA, VAPB, VDAC1, VDAC2, VDAC3

Column: 12944_2025_2773_MOESM2_ESM.xlsx-Table_S5-Genes_related_to_cholesterol_metabolism_CMRG_Differentially_expressed_genes_DEGs_between_macrophages_with_high_and_low_CM_scores; 12944_2025_2773_MOESM2_ESM.xlsx-Table_S5-Unnamed_7
Genes (637): ABCA1, ABRACL, ACAA2, ACADVL, ACOT13, ACP5, ADAM28, AKAP13, AKAP9, ALDH2, ALOX5AP, AMD1, ANKRD12, ANPEP, ANXA2, ANXA4, ANXA5, AOAH, AP2S1, APLP2, APOC1, APOE, AQP9, AREG, ARGLU1, ARHGDIB, ARID4B, ARID5A, ARLN, ARRDC3, ASAH1, ATF5, ATOX1, ATP1B3, ATP5MC3, ATP5PF, ATP6V0B, ATP6V0D1, ATP6V1F, ATP6V1G1, ATRX, B3GNT5, BCAP31, BCAT1, BCL2, BHLHE41, BIN1, BIRC3, BLOC1S1, BLOC1S2, BLVRB, BNIP3, BRD2, BRI3, BSG, BTG2, C12orf57, C3AR1, CALM3, CAPG, CARD16, CASP1, CCDC85B, CCL2, CCL3L1, CCL4, CCL4L2, CCL7, CCND2, CCNH, CCNI, CCNL1, CD109, CD302, CD36, CD37, CD52, CD55, CD59, CD63, CD68, CD69, CD74, CD82, CD83, CD84, CD9, CD93, CD99, CDKN1A, CDKN1C, CDV3, CEBPD, CELF2, CFD, CH25H, CHD1, CIITA, CKLF, CKS2, CLEC10A, CLEC2B, CLEC4A, CLEC4E, CLEC7A, CLIC1, CLTA, CMTM6, CNIH4, CNN2, CORO1A, COTL1, COX5B, COX8A, COXFA4L3, CPVL, CREB5, CREG1, CREM, CSF1R, CSF2RA, CST3, CSTB, CTSA, CTSB, CTSD, CTSL, CTSZ, CX3CR1, CXCR4, CXXC5, CYBB, CYCS, CYP27A1, CYSTM1, CYTIP, DAD1, DDIT4, DDX24, DDX3X, DDX5, DHRS3, DHRS9, DNAJA1, DNAJB1, DNAJB6, DNASE2, DNPH1, DPP7, DUSP1, DUSP2, DUSP5, ECH1, EEF1A1, EEF1B2, EEF1D, EEF2, EFHD2, EGR1, EIF3E, EIF3F, EIF3G, EIF3L, EIF4A2, EIF4A3, EIF4B, EIF4EBP1, EIF5, EIF5A, ELF1, ELOB, EMP3, ENO1, EPS8, EREG, ERO1A, ETFB, ETS2, EVI2A, EZR, F13A1, FABP4, FABP5, FAH, FAM162A, FAM20C, FBP1, FCGR1A, FCGR2A, FCGR2B, FCGRT, FDX1, FGL2, FILIP1L, FKBP2, FKBP5, FLNA, FN1, FOS, FOSB, FPR1, FTH1, FTL, FUCA1, FUOM, FUS, FYB1, GAPDH, GAS6, GCA, GCHFR, GIMAP4, GIMAP7, GLIPR2, GLMP, GLS, GLUL, GM2A, GNG5, GNPDA1, GPBP1, GPNMB, GPR137B, GPR183, GPR34, GPX4, GRN, GSTO1, GTF2B, GZF1, H2AJ, H3-3B, HBEGF, HCLS1, HERPUD1, HEXB, HLA-C, HLA-DMA, HLA-DMB, HLA-DPA1, HLA-DPB1, HLA-DQA1, HLA-DQA2, HLA-DQB1, HLA-DRA, HLA-DRB1, HLA-DRB5, HM13, HMGB2, HMOX1, HNRNPA1, HNRNPA2B1, HNRNPU, HSBP1, HSD17B4, HSD3B7, HSP90AA1, HSP90AB1, HSP90B1, HSPA1A, HSPA1B, HSPA8, HSPH1, ID3, IDI1, IER2, IER3, IER5, IFI16, IFI6, IFITM2, IFITM3, IFNGR1, IGF2R, IGFBP7, IGSF21, IL13RA1, IL1B, IL1RN, IL4I1, INSIG1, INTS6, IRF1, ITGA4, ITM2B, ITPR2, JAKMIP2, JAML, JMJD1C, JUNB, JUND, KDELR2, KDM6B, KLF2, KLF4, KLF9, KLHDC8B, LAMP1, LAMTOR5, LAT2, LDHA, LGALS1, LGALS3, LGALS9, LGMN, LHFPL2, LILRB4, LIMD2, LIPA, LMO2, LPAR6, LPCAT2, LRP1, LRPAP1, LSP1, LST1, LTC4S, LYSET, LYZ, M6PR, MACROH2A1, MAFF, MARCO, MAT2A, MBNL1, MCL1, MCRIP2, MCUB, MEF2A, MEF2C, METRNL, MGLL, MGP, MGST1, MGST3, MIF, MIS18BP1, MITF, MKNK2, MMP19, MMP24OS, MNDA, MPP1, MRC1, MRPS6, MS4A4A, MS4A6A, MSR1, MT-CO3, MT-CYB, MT-ND3, MT1F, MT1X, MT2A, MTHFD2, MXD1, MYDGF, MYL6, N4BP2L2, NAMPT, NASP, NCEH1, NCF1, NDUFB2, NDUFC2, NDUFS5, NEDD9, NENF, NFE2L2, NFKBID, NFKBIZ, NIBAN1, NINJ1, NLRP3, NOP10, NOP53, NPC2, NPL, NR4A1, NR4A2, NR4A3, NTAN1, NUPR1, OAZ1, OGFRL1, OSM, OST4, OTOA, OTUD1, OTULINL, P2RX4, P2RY13, P4HA1, P4HB, PABPC1, PAK1, PDE4B, PDIA6, PDXK, PFN1, PGAM1, PGK1, PHACTR1, PHLDA1, PHLDA2, PIK3R1, PKM, PLA2G7, PLAAT4, PLCG2, PLD3, PLIN2, PLP2, PLTP, PMAIP1, PNISR, PNN, PNRC1, POMP, POU2F2, PPA1, PPARG, PPDPF, PPIB, PPP1R10, PPP1R14B, PPP1R15A, PRDX1, PRDX4, PRRC2C, PSAP, PSMA7, PSMB9, PSMD8, PSME2, PTGER2, PTGER4, PTPN2, PTPRC, PTPRE, RAB10, RAB13, RAB5C, RABAC1, RACK1, RALA, RASSF4, RB1, RBM39, RBPJ, REEP5, REL, RGCC, RGS1, RGS10, RGS2, RHOA, RHOB, RILPL2, RNASE1, RNASET2, RNF144B, RNF149, RNF181, ROCK1, RPL10A, RPL13, RPL13A, RPL15, RPL18, RPL18A, RPL21, RPL23, RPL23A, RPL24, RPL26, RPL27, RPL27A, RPL28, RPL3, RPL30, RPL31, RPL32, RPL34, RPL35A, RPL36, RPL36A, RPL37, RPL37A, RPL38, RPL39, RPL4, RPL41, RPL5, RPL7, RPL9, RPLP1, RPLP2, RPS10, RPS11, RPS12, RPS13, RPS14, RPS15A, RPS16, RPS18, RPS19, RPS2, RPS20, RPS21, RPS23, RPS24, RPS25, RPS27, RPS27A, RPS27L, RPS29, RPS3, RPS3A, RPS4X, RPS5, RPS6, RPS9, RPSA, RSRP1, S100A10, S100A11, S100A6, S100A8, S100A9, SAMSN1, SAP30, SARAF, SAT1, SCARB2, SCD, SDC2, SDCBP, SDS, SEC61B, SEC61G, SELENOK, SERF2, SERPINA1, SERPINB9, SFPQ, SGK1, SH3BGRL3, SKIL, SLAMF9, SLC11A1, SLC2A3, SLC2A5, SLC39A8, SLC8A1, SMAP2, SMCHD1, SMPDL3A, SMS, SOCS3, SOX4, SP110, SPINT2, SPP1, SRGAP1, SRGAP2, SRGN, SRSF3, SRSF5, SRSF7, ST14, STAB1, STING1, STK17B, STK38L, STK4, SYAP1, TAGAP, TALDO1, TAMALIN, TASL, TDP2, TET2, THBD, TIMM8B, TIMP1, TIMP2, TKT, TLE5, TLR2, TMBIM6, TNFAIP3, TNFSF10, TOB1, TOMM7, TPI1, TPM4, TPT1, TRA2B, TREM2, TSC22D3, TSPAN33, TSPAN4, TSPO, TUBA1A, TUBA1C, TXN, TXNDC17, TYROBP, UBC, UBE2S, UBXN1, UPP1, USP53, UTRN, VAT1, VCAN, VDAC1, VEGFA, VEGFB, VIM, VKORC1, VMO1, VMP1, VSIR, VTI1B, WSB1, XBP1, YBX1, YBX3, YPEL5, YWHAH, ZC3HAV1, ZFP36, ZFP36L1, ZFP36L2, ZNF385A

Column: 12944_2025_2773_MOESM2_ESM.xlsx-Table_S6-Unnamed_7
Genes (841): A2M, AAK1, ABCA1, ABRACL, ACADVL, ACOT13, ACP5, ACTN1, ADAM15, ADAM17, ADAP2, ADGRE5, ADRB2, AFF4, AHNAK, AKAP13, AKAP9, AKR1A1, ALDH2, ALOX5AP, AMD1, ANAPC11, ANKRD12, ANPEP, ANXA2, ANXA5, AP1B1, AP2A2, AP2S1, APBB1IP, APOC1, APOE, APRT, AREG, ARGLU1, ARHGAP4, ARHGAP45, ARHGAP5, ARHGAP6, ARL4C, ARL8B, ARLN, ARPC1B, ARPC2, ARPC3, ARPC5, ARRDC3, ASAH1, ASGR1, ATF4, ATF5, ATF6, ATF7IP, ATM, ATOX1, ATP13A3, ATP1B1, ATP2A2, ATP5MC3, ATP5PF, ATP6V0B, ATP6V0D1, ATP6V0E1, ATP6V1F, ATP6V1G1, ATP8B4, ATRX, AURKAIP1, AVPI1, B4GALT1, BASP1, BATF3, BAZ2B, BBLN, BCAP31, BCL2A1, BCLAF1, BIN1, BLNK, BLOC1S1, BLOC1S2, BLTP1, BNIP3, BNIP3L, BRD2, BRI3, BRK1, BTF3, BTG1, BTG2, BZW1, C19orf53, C1QA, C1QB, C1QC, C1orf122, C1orf56, C2, C3AR1, C5AR2, CALHM6, CALM1, CALM3, CAPG, CARD19, CCL13, CCL3L1, CCL4, CCL4L2, CCL8, CCND1, CCNH, CCNL1, CCT5, CD109, CD163, CD209, CD300A, CD302, CD36, CD4, CD48, CD52, CD55, CD63, CD68, CD74, CD81, CD82, CD83, CD9, CDC42SE1, CDK6, CDV3, CEBPD, CELF2, CEMIP2, CFD, CH25H, CHCHD2, CHD2, CIAO2B, CIB1, CISD2, CLEC10A, CLEC4E, CLEC7A, CLIC1, CLK1, CLTC, CNIH4, CNTRL, COLEC12, COLGALT1, COPE, COTL1, COX4I1, COX5A, COX5B, COX8A, COXFA4L3, CPEB4, CPM, CREB5, CREBRF, CRIP1, CSF1R, CSF2RA, CSRNP1, CST3, CSTB, CTSA, CTSB, CTSC, CTSD, CTSH, CTSL, CWF19L2, CX3CR1, CXCL12, CXCR4, CXXC5, CYBB, CYP27A1, CYSTM1, CYTH4, DAAM1, DAB2, DAD1, DDT, DDX17, DDX24, DDX3X, DDX3Y, DDX5, DDX6, DNAJB1, DNAJC15, DNASE2, DPYSL2, DUSP1, DUSP2, DUSP6, DYNLT1, EBI3, ECH1, EDF1, EEA1, EFHD2, EGR1, EGR2, EIF2AK4, EIF4A2, EIF4E2, EIF4EBP1, EIF5A, EIF6, ELF1, ELF2, ELMO1, ELOC, EMB, EMC6, EML4, EMP1, EMP2, EMP3, ENO1, EP300, EPB41L2, EPC1, EPHX1, EPS15, EPS8, EPSTI1, ERCC1, ERF, ERO1A, ETFB, ETS2, ETV5, EVI2A, EVI5, F13A1, FABP4, FABP5, FAM107B, FAM111A, FAM133B, FAM162A, FAM20C, FARP1, FBP1, FCGBP, FCGR2A, FCHSD2, FCN1, FGD2, FGD4, FGL2, FGR, FILIP1L, FKBP2, FKBP5, FLI1, FLNA, FN1, FNIP2, FOLR2, FOS, FOSB, FOXN3, FOXO3, FOXP1, FRMD4B, FSCN1, FTH1, FTL, FUCA1, FUOM, FUS, FXYD5, FZD1, GADD45GIP1, GAPDH, GAS6, GAS7, GASK1B, GATM, GCHFR, GK, GLA, GLIPR2, GLUD1, GLUL, GNG2, GNG5, GOLGA4, GOLGB1, GPI, GPNMB, GPR155, GPR34, GPX4, GSN, GSTO1, GSTP1, GUK1, GYPC, H2AJ, H2AZ2, H3-3A, HACD4, HCFC1R1, HDAC9, HERPUD1, HLA-A, HLA-B, HLA-DOA, HLA-DPA1, HLA-DPB1, HLA-DQA1, HLA-DQB1, HLA-DRA, HLA-DRB1, HLA-DRB5, HLA-E, HM13, HMGA1, HMGN1, HMOX1, HNRNPA1, HNRNPA2B1, HNRNPH1, HNRNPU, HNRNPUL1, HPGDS, HRH1, HSBP1, HSD17B11, HSD17B4, HSP90AA1, HSPA1A, HSPA1B, HSPA6, HSPA8, HSPB1, HSPH1, HTRA1, ICAM1, IER2, IER3, IER5, IFI16, IFI30, IFI6, IFITM2, IFITM3, IFNGR2, IFRD1, IGF1, IGFBP4, IGSF21, IL10RA, IL13RA1, IL1RN, IL4I1, IL6ST, INPP5D, INTS6, IQGAP1, IQGAP2, IRF2BP2, IRS2, ISG15, ITGAM, ITGAX, ITM2B, ITPR2, ITPRIPL2, ITSN1, ITSN2, IVNS1ABP, JDP2, JMJD1C, JOSD2, JPT1, JUN, JUNB, JUND, KCNQ1, KCTD12, KDELR2, KDM6B, KLF10, KLF2, KLF4, KLF6, KLF7, KLF9, KRTCAP2, LACTB, LAMTOR1, LAMTOR5, LAPTM5, LDHA, LGALS1, LGALS3, LGALS3BP, LILRB4, LILRB5, LIMS1, LIPA, LITAF, LMAN2, LMNA, LPAR6, LPCAT2, LPP, LRPAP1, LSM3, LSP1, LTC4S, LUC7L3, LY6E, LY86, LYSET, LYVE1, LYZ, M6PR, MACROH2A1, MAF, MAFB, MAMDC2, MAN1A1, MAP3K11, MARCO, MAT2A, MBNL1, MCL1, MCRIP2, MCUB, MDH2, MDM4, ME1, ME2, MEF2A, MEF2C, METTL26, MFSD1, MGLL, MGP, MGST3, MIF, MIS18BP1, MITF, MKNK1, MKNK2, MMP19, MMP24OS, MPEG1, MPG, MPP1, MRC1, MRPL14, MRPL27, MRPL41, MRPL51, MRPL54, MRPS34, MRPS6, MS4A4A, MS4A6A, MS4A7, MT-ATP8, MT-CO3, MT-CYB, MT-ND1, MT-ND2, MT-ND3, MT-ND4, MT-ND4L, MT-ND5, MT1X, MT2A, MTPN, MTSS1, MX1, MXD1, MYADM, MYDGF, MYL6, MYO5A, N4BP2L2, NACA, NAGK, NAIP, NANS, NCF1, NCOA4, NCOA7, NDUFAB1, NDUFB1, NDUFB10, NDUFB11, NDUFB2, NDUFB9, NDUFS5, NEDD9, NENF, NEU1, NFIC, NFKBID, NFKBIZ, NIPBL, NISCH, NKTR, NLRP3, NOP10, NPL, NR4A1, NR4A2, NRP1, NRROS, NTAN1, NUDT4, NUFIP2, OAZ1, OGFRL1, OLR1, OSTC, OTUD1, OTULINL, P2RY13, P2RY14, P4HB, PABPC1, PABPN1, PARK7, PARP14, PCBD1, PCBP2, PCF11, PCMTD1, PDCD4, PDCD5, PDCD6, PDGFB, PDGFC, PDIA6, PDK4, PDXK, PELI1, PER1, PFDN5, PGAM1, PGK1, PHACTR1, PHIP, PHLDA1, PICALM, PIK3IP1, PIM3, PKM, PLA2G7, PLAAT3, PLAAT4, PLAUR, PLCG2, PLEK, PLIN2, PLIN3, PLP2, PLSCR1, PLTP, PMAIP1, PNISR, PNN, PNRC1, POMP, POU2F2, PPA1, PPARG, PPIB, PPIF, PPP1CB, PPP1R14B, PPP1R15A, PPP3CA, PPP4C, PRDX1, PRDX4, PRDX5, PRELID1, PRNP, PRP4K, PSAP, PSMA4, PSMA5, PSMA7, PSMB1, PSMB10, PSMB6, PSMD7, PSMD8, PTMS, PTPN18, PURA, RAB10, RAB11FIP1, RAB13, RAB20, RAB32, RABAC1, RACK1, RALA, RAN, RAPH1, RASGEF1B, RB1, RBM39, RBMX, RBPJ, RBX1, RCAN1, RCSD1, RER1, RERE, RESF1, RGCC, RGL1, RGS2, RHBDF2, RHEB, RHOA, RHOB, RIN2, RNASE1, RNASEH2C, RNASET2, RNF144B, RNF181, RNF213, RNF7, RPL10, RPL13, RPL15, RPL17, RPL18, RPL18A, RPL19, RPL28, RPL34, RPL36, RPL36A, RPL37, RPL37A, RPL38, RPL39, RPL7A, RPL8, RPLP0, RPS10, RPS17, RPS18, RPS2, RPS21, RPS26, RPS27, RPS27L, RPS28, RPS29, RPS5, RPSA, RSRC2, RSRP1, RUNX1, S100A10, S100A11, S100A6, S100A8, SAT1, SCAND1, SCN1B, SCN9A, SDC2, SDS, SDSL, SEC11C, SEC61B, SEC61G, SELENOP, SELPLG, SERF2, SERINC1, SERP1, SERPING1, SESN1, SESN3, SFPQ, SGK1, SGMS1, SH2B3, SH3BGRL3, SIAH2, SIGLEC1, SIVA1, SKAP2, SLC11A1, SLC16A10, SLC25A3, SLC25A5, SLC25A6, SLC38A2, SLC39A10, SLC40A1, SLC4A7, SLC9A9, SLCO2B1, SMAP2, SMARCC2, SMG1, SMPDL3A, SNAPC1, SNRPD1, SNRPD2, SNRPE, SNX13, SNX29, SNX6, SNX9, SON, SPATS2L, SPCS2, SPP1, SPRED1, SRA1, SRGAP2, SRGAP2C, SRSF3, SRSF5, SRSF7, SRSF9, SSB, SSBP1, SSNA1, SSR2, SSR4, STAB1, STK17B, STMP1, STOM, STXBP2, SUB1, SUMO1, TACC1, TALDO1, TAMALIN, TBXAS1, TCF4, TDP2, TFRC, TGFB1, TGFBI, TGFBR2, TIMM13, TIMM8B, TIMP1, TLE4, TLE5, TLR4, TMBIM6, TMEM106A, TMEM167A, TMEM50A, TMEM70, TMT1A, TNF, TNFAIP2, TNFAIP3, TNRC6B, TOB1, TOMM7, TPI1, TPM1, TPM4, TPP2, TRA2A, TRA2B, TREM1, TREM2, TRIB1, TRIM8, TRMT1, TRPS1, TSC22D3, TSPAN33, TSPAN4, TSPO, TSPYL1, TUBA1C, TXN, TXNDC17, TXNIP, TXNL4A, TYMP, UBA52, UBE2L3, UBE2R2, UCHL3, UPP1, UQCRFS1, UQCRH, USP53, VCAN, VDAC1, VDAC2, VEGFB, VIM, VKORC1, VMO1, VPS13C, VPS29, VSIG4, WLS, WSB1, WWP1, XBP1, YBX1, YPEL2, ZBTB20, ZFHX3, ZFP36, ZFP36L1, ZFP36L2, ZNF331, ZNF33A, ZNF385A, ZNF638, ZNHIT1, ZRANB2

Column: 12944_2025_2773_MOESM2_ESM.xlsx-Table_S7-Genes_related_to_macrophage_cholesterol_metabolism_MCMRGs
Genes (180): ABCA1, ABRACL, ACADVL, ACOT13, ACP5, ANPEP, ANXA2, ANXA5, AP2S1, APOC1, APOE, ARLN, ASAH1, ATF5, ATOX1, ATP5MC3, ATP5PF, ATP6V0B, ATP6V0D1, ATP6V1F, ATP6V1G1, BCAP31, BLOC1S1, BLOC1S2, BNIP3, BRI3, CALM3, CAPG, CD109, CD36, CD52, CD63, CD68, CD82, CD9, CDV3, CLIC1, CNIH4, COX5B, COX8A, COXFA4L3, CSTB, CTSA, CTSB, CTSD, CTSL, CXXC5, CYP27A1, CYSTM1, DAD1, DNASE2, ECH1, EFHD2, EIF4EBP1, EIF5A, EMP3, ENO1, ERO1A, ETFB, FABP4, FABP5, FAM162A, FAM20C, FBP1, FKBP2, FLNA, FN1, FTH1, FTL, FUOM, GAPDH, GCHFR, GLIPR2, GLUL, GNG5, GPNMB, GPX4, GSTO1, H2AJ, HM13, HMOX1, HSBP1, HSD17B4, IFI6, IL1RN, IL4I1, KDELR2, LAMTOR5, LDHA, LGALS1, LGALS3, LILRB4, LIPA, LRPAP1, LSP1, LYSET, M6PR, MACROH2A1, MARCO, MCRIP2, MCUB, MGLL, MGST3, MIF, MITF, MMP19, MMP24OS, MPP1, MRPS6, MT1X, MT2A, MYDGF, MYL6, NDUFB2, NDUFS5, NENF, NOP10, NPL, NTAN1, OAZ1, P4HB, PDIA6, PDXK, PGAM1, PGK1, PHLDA1, PKM, PLA2G7, PLIN2, PLP2, POMP, PPARG, PPIB, PPP1R14B, PRDX1, PRDX4, PSAP, PSMA7, PSMD8, RAB10, RAB13, RABAC1, RALA, RGCC, RHOA, RNASET2, RNF181, RPS27L, S100A10, S100A11, S100A6, SDC2, SDS, SEC61B, SEC61G, SERF2, SH3BGRL3, SLC11A1, SMPDL3A, SPP1, TALDO1, TDP2, TIMM8B, TIMP1, TMBIM6, TPI1, TPM4, TREM2, TSPO, TUBA1C, TXN, TXNDC17, UPP1, VCAN, VDAC1, VEGFB, VIM, VKORC1, YBX1, ZNF385A

Column: 12944_2025_2773_MOESM2_ESM.xlsx-Table_S7-Unnamed_1
Genes (166): AKAP13, AKAP9, ALOX5AP, AMD1, ANKRD12, ARGLU1, ARRDC3, ATRX, BIN1, BRD2, BTG2, C3AR1, CCL3L1, CCL4, CCL4L2, CCNH, CCNL1, CD302, CD55, CD74, CD83, CEBPD, CELF2, CH25H, CLEC10A, CLEC4E, CLEC7A, CREB5, CSF1R, CSF2RA, CST3, CX3CR1, CYBB, DDX24, DDX3X, DDX5, DNAJB1, DUSP1, EGR1, EIF4A2, ELF1, EPS8, ETS2, EVI2A, F13A1, FCGR2A, FGL2, FILIP1L, FKBP5, FOS, FOSB, FUS, GAS6, GPR34, HERPUD1, HLA-DPA1, HLA-DPB1, HLA-DQA1, HLA-DQB1, HLA-DRA, HLA-DRB1, HLA-DRB5, HNRNPA1, HNRNPA2B1, HNRNPU, HSP90AA1, HSPA1A, HSPA1B, HSPA8, HSPH1, IER2, IER5, IFI16, IFITM2, IFITM3, IGSF21, IL13RA1, INTS6, ITM2B, ITPR2, JMJD1C, JUNB, JUND, KDM6B, KLF2, KLF4, KLF9, LPAR6, LPCAT2, LTC4S, MAT2A, MBNL1, MCL1, MEF2A, MEF2C, MIS18BP1, MKNK2, MRC1, MS4A6A, MT-CO3, MT-CYB, MT-ND3, N4BP2L2, NCF1, NEDD9, NFKBID, NFKBIZ, NLRP3, NR4A1, NR4A2, OGFRL1, OTUD1, OTULINL, P2RY13, PABPC1, PLAAT4, PLCG2, PMAIP1, PNISR, PNN, PNRC1, POU2F2, PPP1R15A, RB1, RBM39, RBPJ, RGS2, RHOB, RNF144B, RPL34, RPL36, RPL36A, RPL37, RPL37A, RPL38, RPL39, RPS10, RPS21, RPS27, RPS29, RSRP1, S100A8, SFPQ, SGK1, SMAP2, SRGAP2, SRSF3, SRSF5, SRSF7, STAB1, STK17B, TAMALIN, TLE5, TNFAIP3, TOB1, TOMM7, TRA2B, TSC22D3, TSPAN33, USP53, VMO1, WSB1, XBP1, ZFP36, ZFP36L1, ZFP36L2

Column: 12944_2025_2773_MOESM2_ESM.xlsx-Table_S11-Differentially_expressed_genes_related_to_macrophage_cholesterol_metabolism_MCMRDEGs
Genes (38): ABCA1, ACP5, ANPEP, APOC1, APOE, CAPG, CD36, CD52, CD68, COXFA4L3, CSTB, CTSB, CTSL, CYP27A1, EFHD2, FABP4, FABP5, FBP1, GLUL, HMOX1, IL1RN, LILRB4, LIPA, LSP1, MARCO, MMP19, MPP1, NPL, PLA2G7, PLIN2, PPARG, RGCC, RNASET2, SDS, SLC11A1, SPP1, TREM2, ZNF385A

Column: 12944_2025_2773_MOESM2_ESM.xlsx-Table_S14-Unnamed_1
Genes (10): CD68, CYP27A1, FABP4, FILIP1L, GLUL, HMOX1, IL1RN, LILRB4, NPL, RNASET2

Column: 12944_2025_2773_MOESM2_ESM.xlsx-Table_S14-Unnamed_2
Genes (39): ABCA1, ACP5, ANPEP, APOC1, APOE, CAPG, CD36, CD52, CD68, COXFA4L3, CSTB, CTSB, CTSL, CYP27A1, EFHD2, FABP4, FABP5, FBP1, FILIP1L, GLUL, HMOX1, IL1RN, LILRB4, LIPA, LSP1, MARCO, MMP19, MPP1, NPL, PLA2G7, PLIN2, PPARG, RGCC, RNASET2, SDS, SLC11A1, SPP1, TREM2, ZNF385A

Column: 12944_2025_2773_MOESM2_ESM.xlsx-Table_S14-Unnamed_3
Genes (10): ANPEP, CD68, FABP4, FILIP1L, GLUL, HMOX1, IL1RN, MMP19, NPL, RNASET2

Column: 12944_2025_2773_MOESM2_ESM.xlsx-Table_S14-Unnamed_4
Genes (24): ABCA1, ANPEP, APOC1, APOE, CD36, CD68, COXFA4L3, CSTB, CYP27A1, EFHD2, FABP4, FABP5, FBP1, FILIP1L, IL1RN, LILRB4, LIPA, MARCO, MMP19, NPL, RGCC, RNASET2, SLC11A1, TREM2
